Source: Rummagene, which extracts columns of genes from supplementary tables. Genes are given as human symbols even where the study used another organism, and not in the table's order.

Genes (162): RNASET2, CCL2, GSDMB, CAVIN1, NKD1, CIITA, DAG1, GNAI2, RHOA, HLA-DMB, MARS2, CDH13, SP110, ADO, MUC19, TRIM10, AIF1, SNX17, ZFP36L1, KIF21B, KSR1, THADA, NCF4, RPL3, CARD9, ANKRD44, SLC9A4, TNXB, HLA-DQB1, GPX1, LACC1, ZMIZ1, CUL2, HLA-DOB, RNF123, SNX20, LRRK2, NCR3, SLC2A4RG, SNAPC4, SMIM3, SLC39A8, GCKR, ABHD16A, GMPPB, GNPDA1, TRAIP, SBNO2, MICA, SMAD3, APOM, ATP2A1, INAVA, CAMK2G, CCL7, ERAP2, ZNF300, GALC, MST1, RBM6, IL23R, CCR6, IKZF1, EFR3B, SLC12A5, TAP2, UBA7, TNF, SLC22A4, INSL6, LTBR, ATXN2L, PRM3, RFT1, PTPN22, NAGLU, SLC7A10, CEP43, PRM2, EMSY, MMP9, JAK2, TNFSF8, TSPAN14, STK11, SH2B1, RAD50, PLCL1, STAT3, TNFRSF6B, HLA-DQB2, IRGM, ZNF335, SCNN1A, SYNGR1, ZPBP2, LNPEP, BOLL, PLEKHH2, ERAP1, PSMB9, DENND1B, PDK1, BACH2, PTPN2, P4HA2, PRRT1, UBE2L3, GPR65, FUT2, SGF29, RSPO3, CYLD, PHTF1, IL27, NUPR1, SEMA3F, PDGFB, ATP6V0A1, NOD2, SP140, IFNGR2, LIME1, TUFM, PRM1, PUS10, TYK2, IL2RA, SLAMF8, SEMA3B, FOSL2, AMT, CLN3, RTEL1, PDE4A, TAGAP, RBM17, HLA-DQA1, RPP21, TNFSF15, RFTN2, NKX2-3, NDFIP1, ATG16L1, BSN, MAMSTR, APEH, NICN1, PRDM1, LOC112267968, ZBTB38, YDJC, ZGPAT, IL10, ARFRP1, C1orf141, ADCY3, PLAU, ITGA4, CRB1, CREM, TNFSF18
Column: 41588_2026_2755_MOESM9_ESM.xlsx-Finemapped_SNPs_UKBB_panel-snp_nearest_gene_name

Genes (33): SEMA3B, TNFSF8, NCF4, IER3, SLC22A4, LNPEP, CCR6, NGEF, PLCL1, NKX2-3, CLN3, CIITA, IKZF1, LTBR, RSPO3, IL18RAP, SNX20, ITGA4, TAGAP, DCTN4, CREM, MAP3K8, HLA-DQA1, PLEKHH2, APOBR, BACH2, IKZF3, CYLD, GPR65, NDFIP1, KIF21B, LRRC32, INAVA
Column: 41588_2026_2755_MOESM9_ESM.xlsx-Finemapped_SNPs_UKBB_panel-overlapped_cCRE_co-active_gene

Genes (96): NCF4, CUL2, UBE2L3, PRM3, SP140, SH2B1, LNPEP, LIME1, PTGER4, ICOSLG, IFNGR2, DUSP5, HLA-DQA1, ATG16L1, LRRC32, NUPR1, THADA, POLR1H, NKX2-3, ADO, NDFIP1, ZFP36L1, IKZF1, LRP3, CREM, NRIP1, RBPJ, PPIF, NOD2, SPMIP7, PRM2, PDK1, TUFM, SBNO2, CCL7, ADCY3, EGR2, ZBTB38, CCL2, SMIM3, TBC1D19, STAT3, TAP2, SLAMF8, ERAP2, TNFSF15, TSPAN14, PUS10, RFT1, DAG1, SGF29, CIITA, PLCL1, YDJC, LTBR, IKZF3, SNX20, RPL3, APEH, ATP6V0A1, KSR1, IL2RA, CYLD, RMI2, SLC22A4, MTPAP, TNF, IL18RAP, MARS2, ZNF300, CLN3, TAGAP, GALC, FIGNL1, CARD9, IL10, RNASET2, CEP43, GNAI2, GNPDA1, TFDP2, PDGFB, APOBR, ITGA4, PLAU, SLC2A4RG, FOSL2, CAVIN1, PRM1, INAVA, NCR3, IRF1, BACH2, IL12B, TNFSF8, MMP9
Column: 41588_2026_2755_MOESM9_ESM.xlsx-Finemapped_SNPs_UKBB_panel-overlapped_abcPeak_ABCmaxGene

Genes (188): SLC39A8, PLAU, DAG1, SYT11, ITGA4, ATG16L1, CEP43, BOLL, RSPO3, OR12D2, RHOA, GABBR1, IL10, CLN3, ZFP57, PTPRC, TNFSF8, HCN3, GON4L, POU5F1B, OR10C1, ADO, SGF29, BTNL2, TSPAN14, SH2B1, RBM6, RPL3, TAGAP, SNX17, CIITA, RIT1, RXFP4, DYNLT5, SOCS1, ABHD16A, NOTCH1, FOSL2, LTBR, ZPBP, FDPS, RFT1, UBD, HLA-C, IL2RA, SLC12A5, SMIM3, PKLR, CARD9, SKIC2, STK11, TNFSF18, TSBP1, TAP2, GSDMB, LDLRAP1, OR2H2, ADCY3, RNASET2, DAP3, THADA, TNFSF15, IL21, PDE4A, ZNF300, BSN, INAVA, GNAI2, HLA-F, SLC35D1, SLC44A4, RNF123, IRGM, OSMR, PLEKHH2, NCF4, ZFP36L1, SEMA3F, TUFM, PHTF1, HLA-DQB2, INSL6, AMT, SLAMF8, CYLD, VWA8, ZNF335, PDK1, MOG, GALC, NKX2-3, CAMK2G, PDGFB, APOM, MAMSTR, DENND1B, ERAP2, GMPPB, SEMA3B, IL23R, STAT3, ZBTB38, CREM, LNPEP, ZMIZ1, GPR65, RAD50, IFNGR2, ATXN2L, MMP9, HLA-DMB, MARS2, SCAMP3, CDKAL1, NDFIP1, MSTO1, MUC19, ZPBP2, C1orf141, IKZF1, SYNGR1, SLC22A5, EMSY, BACH2, DNAI4, CLK2, KIF21B, PTPN2, ATP2A1, PTGER4, KSR1, HLA-G, ARHGEF2, MAS1L, P4HA2, SLC7A10, SP140, NUPR1, ASH1L, NICN1, GCKR, PRDM1, TYK2, HLA-DOB, NOD2, ERAP1, OR11A1, JAK2, FUT2, UBA7, OR2H1, SNAPC4, LACC1, ENTREP3, SLC22A4, RUSC1, APEH, LOC112267968, SP110, MST1, LRRK2, RBM17, GADD45A, HLA-B, ANKRD44, EFR3B, HLA-DRA, CCL2, YDJC, UBE2L3, SBNO2, NKD1, YY1AP1, PLCL1, IL27, PUS10, CUL2, STMN1, CDH13, PTPN22, HLA-DRB5, SLC9A4, TNP2, SMAD3, CLEC16A, C1GALT1C1L, MICA, CCL7
Column: 41588_2026_2755_MOESM9_ESM.xlsx-Finemapped_SNPs_1000G_panel-snp_nearest_gene_name

Genes (33): KRTCAP2, NKX2-3, SEMA3B, TNFSF8, LNPEP, NCF4, CREM, PTPRC, APOBR, IL18RAP, SLC22A4, KIF21B, DCTN4, TAGAP, PTGER4, LRRC32, PLEKHH2, MAP3K8, HLA-DQA1, IKZF3, BACH2, ITGA4, IER3, GPR65, NOTCH4, PLCL1, CIITA, SNX20, RSPO3, NGEF, CLN3, IKZF1, INAVA
Column: 41588_2026_2755_MOESM9_ESM.xlsx-Finemapped_SNPs_1000G_panel-overlapped_cCRE_co-active_gene

Genes (99): TFDP2, PDGFB, PLCL1, GON4L, INAVA, NRIP1, SOCS1, NUPR1, ENTREP3, ASH1L, YDJC, CIITA, ADCY3, CCL7, NDFIP1, TNFSF8, CREM, SCAMP3, LNPEP, MARS2, HCN3, PTGER4, NCF4, SYNGR1, SOX4, NKX2-3, ZPBP, HLA-B, THADA, SPMIP7, IFNGR2, BACH2, RIT1, PLAU, NKD1, GALC, ZFP36L1, HLA-DMA, CARD9, CEBPA, SMIM3, KSR1, MMP9, SH2B1, TAGAP, RXFP4, TBC1D19, HLA-DRA, CCL2, BTNL2, SLAMF8, PKLR, LRP3, IRF1, TSPAN14, IKZF3, LTBR, FDPS, APOBR, IL18RAP, TAP2, SYT11, SGF29, STAT3, SP140, GNAI2, IL2RA, DAG1, DAP3, SLC22A4, LRRC32, ARHGEF2, ERAP2, PDK1, ICOSLG, SBNO2, PPIF, HLA-C, TUFM, DUSP5, MTPAP, RFT1, UBE2L3, RPL3, TNFSF15, GADD45A, IL10, LDLRAP1, ATG16L1, ITGA4, ADO, EGR2, ZBTB38, APEH, CLN3, CUL2, FOSL2, PUS10, IL12B
Column: 41588_2026_2755_MOESM9_ESM.xlsx-Finemapped_SNPs_1000G_panel-overlapped_abcPeak_ABCmaxGene

Genes (9): LRRC32, TNFSF8, TRIM15, RFTN2, APOBR, LNPEP, PTRHD1, TUFM, CCR6
Column: 41588_2026_2755_MOESM9_ESM.xlsx-QTL_overlapping_details-QTL_caPeak_co-active_gene

Genes (13): TUFM, CREM, MARS2, IKZF3, PPP1R11, STAT3, SMIM3, LRRC32, RNASET2, CIITA, ERAP2, TNFSF15, LNPEP
Column: 41588_2026_2755_MOESM9_ESM.xlsx-QTL_overlapping_details-QTL_caPeak_overlapped_abcPeak_ABCmaxGene

Paper: PMC13649587 (part 16 of 16)
